Gene lists read by software from the paper's tables and supplementary files (Rummagene). Names were converted to human gene symbols, whatever the organism studied; row order is not kept.

Genes (16): HSPD1, HSPA1A, RPS25, ATP5F1A, RPS18, EIF4A1, EEF2, RPS2, ATP5F1B, EEF1A1, ATP1A2, RPN2, RPSA, RPL11, GPI, EEF1G
Column: ijms-22-02751.nxml--Unnamed_1
Caption: proteins and downregulation of 59 proteins, many of which are involved in protein synthesis (**Table 1**)  Differentially expressed proteins in MAC-T cells supplemented with L-Trp compared with control5159▲ ▼HSPD1HSPA1AATP5BEEF1A1RPSAATP5A1RPS18EIF4A1EEF2RPS25EEF1GRPN2ATP1A2GPIRPL11RPS2

Paper: PMC7963161
